Source: Rummagene, which extracts columns of genes from supplementary tables. Genes are given as human symbols even where the study used another organism, and not in the table's order.

Genes (30): ANXA5, ATM, BCL2L1, CASP1, CASP10, CASP8, CAT, CCL21, CCL3, CCL4, CCNC, CCND1, CCNG1, CDKN1A, CHEK2, CRYAB, CXCL10, CYP1A1, DDB1, DDIT3, DNAJA1, DNAJB4, E2F1, EGR1, EPHX2, ERCC1, ERCC3, FASLG, GDF15, PTGS1
Column: v1.xml-Table_1-Gene

Genes (31): HSF1, HSP90AB1, HSPA1A, HSPA1L, HSPA2, HSPA4, HSPA5, HSPA6, HSPA8, HSPB1, HSPD1, HSPE1, HSPH1, IGFBP6, IL18, IL1A, IL6, MDM2, MIF, MT2A, NFKB1, NFKBIA, NOS2, PCNA, POR, PRDX1, PRDX2, RAD23A, RAD50, SERPINE1, SOD1
Column: v1.xml-Table_1-Gene_1

Paper: PMC3680098
